Paper: PMC12865644
Source: Rummagene, which extracts columns of genes from supplementary tables. Genes are given as human symbols even where the study used another organism, and not in the table's order.

Column: main.nxml-Table_3-Target
Genes (9): ACLY, ACSL3, ACSL4, ACSS2, CD36, CPT1A, FABP1, FABP5, FASN
